Paper: PMC9406474
Gene lists read by software from the paper's tables and supplementary files (Rummagene). Names were converted to human gene symbols, whatever the organism studied; row order is not kept.

Column: cancers-14-04059.nxml--Gene
Caption: hereditary diseases with those genetic mutations are risk factors, explaining their association with RCC (**Table 1**)  RCC-associated hereditary syndromesVHLBAP1METFHSDHA/B/C/DTSC 1, 2FLCNPTENCDC73
Genes (7): BAP1, CDC73, FH, FLCN, MET, PTEN, VHL
